Source: Rummagene, which extracts columns of genes from supplementary tables. Genes are given as human symbols even where the study used another organism, and not in the table's order.

Genes (29): ACOT6, AIMP1, ARSK, ATG16L1, EED, ERO1B, EXD2, FRMD5, GABRA1, GIMD1, GXYLT1, HECTD2, IRAK1BP1, KSR2, MBNL2, NIM1K, OSGEP, RAD54B, ROGDI, RRP7A, SPICE1, SUN2, TBCK, TTLL7, UFSP2, UGT2B11, VAMP1, XYLB, ZAR1L
Column: v1.xml-Table_3-Gene_Name

Paper: PMC4842175
